Gene lists read by software from the paper's tables and supplementary files (Rummagene). Names were converted to human gene symbols, whatever the organism studied; row order is not kept.

Genes (5): ZC3H13, METTL14, VIRMA, CBLL1, WTAP
Column: pnas.2304534120.sapp.pdf-0-T_loNg2T_BNRTD4_TPM

Genes (8): WTAP, VIRMA, METTL14, ZC3H13, FTO, ALKBH5, CBLL1, RBM15
Column: pnas.2304534120.sapp.pdf-0-METTL3

Genes (6): CBLL1, RBM15, METTL14, ZC3H13, METTL3, VIRMA
Column: pnas.2304534120.sapp.pdf-8-WTAP; pnas.2304534120.sapp.pdf-8-WTAP_1; pnas.2304534120.sapp.pdf-64-WTAP; pnas.2304534120.sapp.pdf-64-WTAP_1

Genes (7): METTL14, RBM15, CBLL1, WTAP, ZC3H13, VIRMA, BRD4
Column: pnas.2304534120.sapp.pdf-9-METTL3; pnas.2304534120.sapp.pdf-10-METTL3

Genes (6): ALKBH5, IGF2BP1, YTHDF1, YTHDF2, YTHDF3, IGF2BP2
Column: pnas.2304534120.sapp.pdf-12-FTO

Genes (7): IGF2BP2, IGF2BP1, YTHDF2, IGF2BP3, YTHDF3, ALKBH5, YTHDF1
Column: pnas.2304534120.sapp.pdf-13-FTO

Genes (8): BRD4, ALKBH5, IGF2BP1, YTHDF3, YTHDF2, IGF2BP2, YTHDF1, IGF2BP3
Column: pnas.2304534120.sapp.pdf-13-FTO_1

Genes (6): CBLL1, VIRMA, METTL14, WTAP, METTL3, RBM15
Column: pnas.2304534120.sapp.pdf-16-Unnamed_0

Genes (5): CBLL1, RBM15, ZC3H13, METTL14, WTAP
Column: pnas.2304534120.sapp.pdf-17-METTL3

Genes (15): RAD51, METTL14, MYC, EXO1, CBLL1, MST1, UHRF1, ASF1B, RBM15, BNIP3, BRCA1, VIRMA, MCM3, ZC3H13, WTAP
Column: pnas.2304534120.sapp.pdf-19-METTL3

Genes (8): ASF1B, BNIP3, MST1, MCM3, EXO1, UHRF1, BRD4, PIDD1
Column: pnas.2304534120.sapp.pdf-21-Unnamed_0

Genes (7): ASF1B, EXO1, UHRF1, MST1, PIDD1, BNIP3, MCM3
Column: pnas.2304534120.sapp.pdf-21-IBET-151_μM; pnas.2304534120.sapp.pdf-68-Unnamed_0

Genes (12): YTHDF3, YTHDF2, IGF2BP1, IGF2BP2, MCM3, IGF2BP3, EXO1, YTHDF1, BNIP3, ASF1B, MST1, PIDD1
Column: pnas.2304534120.sapp.pdf-23-UHRF1

Genes (8): RBM15, VIRMA, MST1, CBLL1, WTAP, ZC3H13, METTL3, METTL14
Column: pnas.2304534120.sapp.pdf-65-Con

Genes (6): MCM3, BNIP3, PIDD1, EXO1, ASF1B, ZNF195
Column: pnas.2304534120.sapp.pdf-66-Unnamed_0

Paper: PMC10576145
